Gene lists read by software from the paper's tables and supplementary files (Rummagene). Names were converted to human gene symbols, whatever the organism studied; row order is not kept.

Genes (481): ABCB1 ABL1 ADA AFDN AFF2 AKAP3 AKT1 AKT2 AKT3 ALDH1A1 ALK ALOX5 ANKRD11 APC APP ARAF ARID1A ARID1B ARID2 ASXL1 ATM ATN1 ATP2B2 ATR ATRX AURKA AURKB AURKC AXIN1 AXL BAK1 BAX BCL2 BCL2A1 BCL2L2 BCOR BCR BIRC2 BIRC3 BLK BMP7 BMX BRAF BRCA1 BRCA2 BTK BUB1B CACNA1D CAMK2G CASP8 CAV3 CBFB CBL CBLB CCL1 CCL2 CCL20 CCL7 CCL8 CCND1 CCND2 CCND3 CCNE1 CD274 CDC25A CDC25B CDC25C CDH1 CDH16 CDK16 CDK2 CDK4 CDK6 CDKN1B CDKN2A CDKN2B CETP CHEK1 CHEK2 CHML CHRNA4 CHUK CIC CLEC19A CNOT3 CNR1 COL1A1 COL2A1 CREBBP CRIP1 CRK CSF1R CSF3R CSNK1E CSNK2A1 CTCF CTCFL CUL4A CUX1 CYP19A1 CYP2C8 CYP2C9 CYP3A4 DCAF4L2 DEK DGKG DNMT1 DNMT3A DNMT3B DUSP7 DYRK1A ECT2L EGFR EHMT2 EPAS1 EPHA1 EPHA2 EPHA3 EPHB1 EPHB2 EPHB4 EPSTI1 ERBB2 ERBB3 ERBB4 ERCC4 ESR1 EXO1 FAAH FAM47C FANCD2 FASN FBXW7 FER FES FGFR1 FGFR2 FGFR3 FGFR4 FGR FH FLT1 FLT3 FLT4 FOXA1 FOXO3 FOXP1 FOXQ1 FRK FSIP1 FYN GAB2 GATA3 GHRL GLIS3 GNAS GOLPH3L GPR32 GPS2 GRB7 GRIN2A GSK3A GSK3B H1-2 H3C2 HDAC1 HDAC2 HDAC4 HDAC5 HDAC6 HDAC7 HDAC9 HIF1A HK2 HK3 HMGCR HRAS HSP90AA1 HSP90AB1 HSP90B1 HSPA4 IGF1 IGF1R IKBKB IL15RA IL2 IL7R INSR INSRR IRAK1 IRF4 IRS1 IRS2 ITCH ITGB3 ITGB4 ITK JAK1 JAK2 JAK3 JUN KAT6A KAT8 KCNB2 KCNJ12 KCNJ14 KCNJ2 KCNJ3 KCNJ5 KCNJ6 KCNJ9 KDM1B KDM4A KDM5A KDM6A KDR KIF11 KIF26B KIT KLLN KMT2B KMT2C KMT2D KRAS LCK LPL LYN MAP1A MAP1B MAP2 MAP2K1 MAP2K2 MAP2K4 MAP3K1 MAP3K13 MAP3K2 MAP3K4 MAP3K5 MAP3K6 MAP3K7 MAP4 MAP4K3 MAP4K4 MAP4K5 MAP7 MAPK1 MAPK10 MAPK13 MAPK14 MAPK3 MAPK4 MAPK6 MAPK7 MAPK8 MAPRE2 MAPRE3 MAPT MAST2 MCL1 MDM2 MDM4 MECOM MECP2 MED23 MEN1 MERTK MET MICA MIEN1 MLH1 MMP1 MMP14 MMP2 MMP3 MMP9 MSH2 MST1R MTAP MTHFR MTOR MYB MYC NCOA1 NCOR1 NEK2 NF1 NF2 NFIB NFKB1 NFKB2 NFKBIA NOS1 NOS2 NOS3 NOTCH1 NOTCH2 NOTCH3 NR1H2 NR1H4 NR2F2 NR3C1 NRAS NSD3 NTRK1 NTRK2 OGG1 OPCML OR2G3 OR2L2 OR6A2 PAK1 PAK2 PAK3 PALB2 PARP1 PARP2 PBRM1 PCID2 PDE4B PDE4C PDE4D PDGFB PDGFRA PDGFRB PDPK1 PEG10 PFKFB3 PGR PHF6 PHKA2 PI4K2A PI4KB PIK3C3 PIK3CA PIK3CB PIK3CD PIK3CG PIK3R1 PIK3R2 PIKFYVE PIM1 PIWIL1 PKD1 PLCG1 PLK2 PLK3 PLPP5 PMS2 PNPLA3 PPARA PPARG PRDM1 PREX2 PRKAA1 PRKACA PRKACB PRKCA PRKCB PRKCD PRKCE PRKCG PRKCQ PRKCZ PRKDC PRKG1 PRKX PRMT2 PTEN PTGS2 PTK2 PTK2B PTK6 PTPN22 PTPRD PTPRN2 RAB25 RAC1 RAC2 RAD18 RAD51 RAF1 RASAL1 RB1 RBM17 RECQL5 REL RET RFC1 RGMB RHOA RICTOR RIPK1 ROCK1 ROCK2 RPGR RPS6KA1 RPS6KA3 RPS6KA5 RPS6KB1 RPTOR RRM1 RRM2 RUNX1 RYR2 S100B S1PR2 SETD2 SF3B1 SGK1 SGK2 SHC1 SHH SIK2 SIRT1 SIRT7 SLC19A3 SLC5A1 SMAD4 SMARCA4 SMO SMYD3 SOCS2 SOX9 SPEN SRC SRMS SSTR5 ST8SIA4 STAG2 STAT1 STAT5A STAT5B STK11 SYK TBL1XR1 TBX3 TEC TEK TEP1 TERT TET2 TGFBR1 TKTL1 TLR4 TLR9 TNFRSF11A TNK2 TNKS2 TOP1 TOP2A TOP2B TOP3A TOP3B TP53 TPMT TPRX1 TRARG1 TRIM47 TRIM6-TRIM34 TRIM65 TRPS1 TSC1 TSC2 TTK TYK2 TYRO3 UNC13D USH2A USP9X VHL VPS4B WEE1 WNK3 WNT7A XBP1 XDH YES1 ZAP70 ZBP1 ZFP36L1 ZHX2
Column: 41422_2020_375_MOESM9_ESM.xlsx-Sheet1-Table_S1_Sequencing_gene_content_of_the_prospective_cohort
Caption: tumor site was prospectively biopsied for IHC subtyping and targeted sequencing (Supplementary information, Fig. **S1**)  Supplementary information, Table S1

Genes (265): ABCB1 AFDN AFF2 AKT1 AKT2 ALK ANKRD11 ARID1A ARID1B ARID2 ASXL1 ATN1 ATP2B2 AXIN1 AXL BCL2L2 BCOR BCR BLK BLM BMX BRAF BRCA1 BRCA2 BRIP1 CACNA1D CASP8 CCND3 CDC25A CDC25B CDC25C CDH1 CDH16 CDK2 CDK4 CETP CHML CHRNA4 CLEC19A CNOT3 CNR1 COL1A1 COL2A1 CREBBP CSF1R CTNNBL1 CUL4A CUX1 CYP19A1 CYP2C8 DCAF4L2 DGKG DNMT1 DNMT3A DYRK1A ECT2L EHMT2 EPAS1 EPHA1 EPHA3 EPHB1 EPHB2 EPHB4 ERBB2 ERBB3 ERBB4 ERCC2 ERCC4 ETV6 FAF1 FAM47C FASN FBXW7 FER FES FGFR1 FGFR2 FGFR3 FGFR4 FOXO3 FOXP1 FYN GAB2 GATA3 GLIS3 GPS2 GRIN2A H1-2 HDAC5 HDAC6 HDAC7 HK2 HK3 HRAS HSP90AA1 HSP90AB1 IGF1R IL7R INSR INSRR IRAK1 ITGB3 ITGB4 ITK JAK1 JAK2 JAK3 KAT6A KAT8 KCNB2 KCNJ12 KCNJ14 KCNJ9 KDM1B KDM6A KDR KIF26B KIT KMT2B KMT2C KMT2D LCK MAGI3 MAP1A MAP1B MAP2 MAP2K1 MAP2K2 MAP2K4 MAP3K1 MAP3K4 MAP3K5 MAP3K6 MAP3K7 MAP4 MAP4K3 MAP4K4 MAPK13 MAPK4 MAPT MAST1 MAST2 MCL1 MECOM MED23 MERTK MET MICA MIEN1 MMP2 MMP3 MMP9 MST1R MTOR NCOA1 NCOR1 NEK2 NF1 NFKB1 NFKB2 NOS2 NOS3 NOTCH1 NOTCH2 NOTCH3 NR1H2 NR1H4 NTRK1 NTRK3 OR6A2 PAK2 PALB2 PBRM1 PCID2 PDE4D PDGFB PDGFRB PDPK1 PFKFB3 PGR PHKA2 PI4KB PIK3CA PIK3CB PIK3CD PIK3R1 PIK3R2 PIKFYVE PIWIL1 PKD1 PLCG1 PLK2 PPARA PREX2 PRKCB PRKCD PRKCE PRKCG PRKCQ PRKDC PRMT2 PTEN PTK2 PTPRD PTPRN2 RAC2 RAD50 RAF1 RB1 RECQL5 RET RHOA RICTOR ROS1 RPS6KC1 RUNX1 RYR2 SEC16A SETD2 SF3B1 SGK1 SHC1 SIK2 SLC2A1 SMAD4 SMO SMYD3 SOX9 SPEN SSTR5 STAG2 STAT5A STAT5B TACC3 TBX3 TEK TEP1 TERT TGFBR1 TLR9 TNFRSF11A TNK2 TNKS2 TOP1 TOP2A TOP3A TP53 TPRX1 TRARG1 TRIM6-TRIM34 TRIM65 TRPS1 TSC1 TSC2 TYK2 UNC13D USH2A USP9X WEE1 WNK3 WNT7A YES1 ZAP70 ZBP1 ZHX2
Column: 41422_2020_375_MOESM12_ESM.xlsx-Sheet1-Table_S4_Somatic_mutation_information_of_the_prospective_cohort
Caption: sequencing (NGS) panel of targeted sequencing on the metastatic tumor samples (Supplementary information, Table **S4**)  Supplementary information, Table S4

Genes (58): AFF2 ARID1A AXL BCOR BLM BRCA2 CDC25A CDC25C CDH1 COL2A1 CREBBP EPHB4 ERBB2 ERBB3 ERBB4 ERCC2 ERCC4 FAM47C GRIN2A HDAC6 HDAC7 HSP90AA1 ITGB4 KCNB2 KDM6A KIF26B LCK MAP1B MAP3K1 MAP3K6 MAP4K3 NF1 NOTCH1 NOTCH2 NTRK1 PHKA2 PIK3CA PIK3R1 PKD1 PLK2 PRKCE PRKDC PTPRD RB1 RYR2 SETD2 SGK1 SMAD4 SMYD3 TEK TOP3A TP53 TPRX1 TRPS1 TSC2 USH2A USP9X WEE1
Column: 41422_2020_375_MOESM12_ESM.xlsx-Sheet1-Unnamed_29; 41422_2020_375_MOESM12_ESM.xlsx-Sheet1-Unnamed_34
Caption: sequencing (NGS) panel of targeted sequencing on the metastatic tumor samples (Supplementary information, Table **S4**)  Supplementary information, Table S4

Paper: PMC8027015
